Paper: PMC10621124
Gene lists read by software from the paper's tables and supplementary files (Rummagene). Names were converted to human gene symbols, whatever the organism studied; row order is not kept.

Column: 12885_2023_Article_11538.nxml--Gene
Caption: Sorting through 40 gene sets (Fig. **3**)  Gene information related to cervical cancer before treatmentCTNNB1CCR7GOBP_RUFFLE_ORGANIZATIONGOBP_REGULATION_OF_NEUTROPHIL_MIGRATIONGOBP_REGULATION_OF_GRANULOCYTE_CHEMOTAXISGOBP_CELL_CELL_RECOGNITIONCDK6SLIT2AKT1
Genes (5): AKT1, CCR7, CDK6, CTNNB1, SLIT2
